Paper: PMC4770255
Gene lists read by software from the paper's tables and supplementary files (Rummagene). Names were converted to human gene symbols, whatever the organism studied; row order is not kept.

Column: v1.xml-Table_4-Unnamed_2
Genes (12): ATP1B1, KCNE1, KCNH2, KCNJ2, KCNQ1, LIG3, LITAF, PLN, RNF207, SCN5A, SUCLA2, TBX5

Column: v1.xml-Table_5-Closest_Gene
Genes (11): ATP1B1, KCNE1, KCNH2, KCNJ2, KCNQ1, LIG3, LITAF, PLN, RNF207, SCN5A, TBX5
